Paper: PMC7404279
Gene lists read by software from the paper's tables and supplementary files (Rummagene). Names were converted to human gene symbols, whatever the organism studied; row order is not kept.

Column: marinedrugs-18-00365.nxml--Gene_ID
Caption: the normalized (log2) read counts determined for the DEGs of interest are reported in **Table 1**  Expression levels of DEGs associated with cell migration/motility, which are upregulated in AGS cells in response to H. pylori infection but experience less, or no upregulation, in infected cells pretreated with ASTX. The expression level of each gene is reported as the read count normalized to the log2 valueARF4CCL20CDC42CXCL1CXCL2CXCL3FAT1FUT8GSK3AITGA1IL8METNDE1PIK3CBPKN2PLCG1RND1ROCK1SEMA7ASLC9B2TNFRSF10B
Genes (21): ARF4, CCL20, CDC42, CXCL1, CXCL2, CXCL3, CXCL8, FAT1, FUT8, GSK3A, ITGA1, MET, NDE1, PIK3CB, PKN2, PLCG1, RND1, ROCK1, SEMA7A, SLC9B2, TNFRSF10B
